Paper: PMC10993349
Source: Rummagene, which extracts columns of genes from supplementary tables. Genes are given as human symbols even where the study used another organism, and not in the table's order.

Column: CNS-30-e14702.nxml-TABLE_2-Oligodendrocyte
Genes (6): CADM2, CCL3, CCL4L2, RPS4Y1, S100A1, STMN4

Column: CNS-30-e14702.nxml-TABLE_2-Unnamed_4
Genes (8): AQP1, CCL3, CCL3L1, DDIT4, FBXO2, PLP1, PPP1R14A, RPS4Y1

Column: CNS-30-e14702.nxml-TABLE_2-Unnamed_6
Genes (8): CCL2, CCL4, CCL4L2, CXCL10, GADD45A, MT3, PTMS, SPP1
